Paper: PMC10043535
Gene lists read by software from the paper's tables and supplementary files (Rummagene). Names were converted to human gene symbols, whatever the organism studied; row order is not kept.

Column: 12985_2023_2004_MOESM1_ESM.xlsx-Sheet1-Gene_name
Caption: a volcano diagram showed that 256 were upregulated and 86 were downregulated (Additional file **1**)  Additional file 1. Differentially expressed proteins in the serum of pregnant and non-pregnant swine
Genes (252): A2M, ABHD12, ACOT13, ACP5, ACRBP, ADAMTS20, ADCY7, ADGRE1, AFP, AGAP3, AGT, AKAP5, ALB, ALDH3B2, ALDOC, AMIGO3, ANAPC1, ANKDD1B, ANKRD35, ANLN, ANXA8, AOC3, AP1G1, APOC3, APOD, APOE, ARG1, ARHGAP5, ATG2A, ATP5MJ, B3GAT3, BAHCC1, BCAR1, BLOC1S6, BST2, C1QC, C3, C4A, C4BPA, C4BPB, C5, C5orf15, C6, C7, C8A, C8B, C8G, C9, CANT1, CAP1, CCN2, CD14, CD300LF, CD5L, CD93, CDK1, CDV3, CEBPB, CFB, CFH, CFI, CFP, CKAP2, CKS2, CLEC3B, CLU, COL1A2, CP, CPB2, CPM, CROT, CXCL8, CYP4V2, DAG1, DDX24, DDX54, DENND5A, DIAPH3, DNAJC25, DNASE1L1, DNMT1, DUT, DYNLL2, EFCC1, EHD1, EMC6, ENPP1, ENTPD1, ERAL1, ERLEC1, F12, F2, FAM50A, FBLN1, FBXL20, FCGR2B, FCN2, FGA, FGB, FGG, FGL1, FN1, G6PD, GATAD2B, GC, GPX5, GRWD1, HBB, HLTF, HMG20A, HP, HPX, HRG, HSD17B14, HSPA8, HTRA1, HYI, ICAM1, IGFALS, IGFBP2, INF2, INTS11, ISG15, ITIH1, ITIH4, JCHAIN, JMY, JUNB, KATNB1, KIF22, KIFAP3, KLHL20, LARP7, LBP, LEO1, LIPA, LTF, LYN, LYZ, MAFB, MAFF, MAMLD1, MASP1, MCFD2, MCM2, MED1, MED28, METTL2A, MFNG, MIPEP, MKI67, MMAB, MMP12, MMP9, MX1, NAA30, NAF1, NCALD, NDUFAF4, NEK6, NELFE, NRBF2, NT5C3A, NUDCD2, OR6K6, ORM1, PADI4, PARN, PCNA, PDCD4, PECAM1, PFKFB3, PGAM2, PI4KB, PIR, PLK1, PLTP, PLXNA3, PM20D1, PNP, POGLUT1, PON1, PREB, PROS1, PSAP, PTTG1IP, PWP1, PZP, QPCTL, QSOX1, RAB6A, RALBP1, RBBP5, RBM34, RGCC, RHOA, RHOQ, RING1, RIOK2, RNF213, RNF7, RPL11, RPL7L1, RRM2, RRP1B, RUFY3, RYBP, S100A8, SAA4, SCAF1, SDS, SEC14L1, SERF2, SERPINA1, SERPINB2, SERPINC1, SERPINF2, SERPING1, SFXN1, SLC5A3, SLC7A11, SLC7A8, SOD1, SPN, SPTB, SRSF11, STXBP5L, SUDS3, TFIP11, THNSL2, TIMM8A, TLR3, TMOD2, TMSB10, TMX4, TNNI3, TRMT5, TSTD2, TYK2, TYROBP, UBR3, UXT, VCP, VKORC1, VTN, VWF, XPC, YIPF7, YKT6, ZFPL1, ZNF638, ZWILCH
